Paper: PMC7517507
Gene lists read by software from the paper's tables and supplementary files (Rummagene). Names were converted to human gene symbols, whatever the organism studied; row order is not kept.

Column: DAD2-12-e12108-s001.xlsx-2_AD_MR_SNPs-Unnamed_9
Caption: Supporting Information  Click here for additional data file
Genes (14): ABCA7 APOE BIN1 CASS4 CD2AP CD33 CLU CR1 EPHA1 INPP5D MS4A6A PICALM SORL1 ZCWPW1

Column: DAD2-12-e12108-s001.xlsx-3_Gene_Mapping-GENE; DAD2-12-e12108-s001.xlsx-3_Gene_Mapping-symbol
Caption: Supporting Information  Click here for additional data file
Genes (53): ABHD16A AGER AGPAT1 APOM ATF6B ATP6V1G2 BAG6 BRD2 BTNL2 C2 C4A C4B CFB CLIC1 CSNK2B CYP21A2 DDAH2 EHMT2 GPANK1 HLA-DMA HLA-DMB HLA-DOA HLA-DOB HLA-DPA1 HLA-DPB1 HLA-DQA1 HLA-DQA2 HLA-DQB1 HLA-DQB2 HLA-DRA HLA-DRB1 HLA-DRB5 HSPA1L LY6G5B LY6G5C MICB NEU1 NOTCH4 PBX2 PPT2 PRRC2A PRRT1 RNF5 SKIC2 TAP1 TAP2 TAPBP TNXB TSBP1 VARS1 VWA7 WHR1 ZBTB12

Column: DAD2-12-e12108-s001.xlsx-4_MAGMA_HD_genes-GENE
Caption: Supporting Information  Click here for additional data file
Genes (41): ABHD16A AGER AGPAT1 AIF1 ATF6B BAG6 BTNL2 C2 C4A C4B C6orf47 CFB CSNK2B CYP21A2 EGFL8 EHMT2 GPANK1 GPSM3 HLA-DQA1 HLA-DQB1 HLA-DRA HLA-DRB1 LSM2 LY6G6F LY6G6F-LY6G6D MSH5 NELFE NEU1 NOTCH4 PBX2 PPT2 PRRC2A PRRT1 RNF5 SKIC2 SLC44A4 TNXB TSBP1 VARS1 VWA7 WHR1

Column: DAD2-12-e12108-s001.xlsx-4_MAGMA_HD_genes-SYMBOL
Caption: Supporting Information  Click here for additional data file
Genes (40): ABHD16A AGER AGPAT1 AIF1 ATF6B BAG6 BTNL2 C2 C4A C4B C6orf47 CFB CSNK2B CYP21A2 EGFL8 EHMT2 GPANK1 GPSM3 HLA-DQA1 HLA-DQB1 HLA-DRA HLA-DRB1 LSM2 LY6G6F MSH5 NELFE NEU1 NOTCH4 PBX2 PPT2 PRRC2A PRRT1 RNF5 SKIC2 SLC44A4 TNXB TSBP1 VARS1 VWA7 WHR1

Column: DAD2-12-e12108-s001.xlsx-4_MAGMA_HD_genes-Unnamed_11
Caption: Supporting Information  Click here for additional data file
Genes (6): CYP21A2 HLA-DQA1 HLA-DQB1 HLA-DRA HLA-DRB1 TSBP1

Column: DAD2-12-e12108-s001.xlsx-5_MAGMA_AD_genes-GENE; DAD2-12-e12108-s001.xlsx-5_MAGMA_AD_genes-SYMBOL
Caption: Supporting Information  Click here for additional data file
Genes (8): CLIC1 CYP21A2 HLA-DQA1 HLA-DQB1 HLA-DRA HLA-DRB1 HLA-DRB5 TSBP1
